Source: Rummagene, which extracts columns of genes from supplementary tables. Genes are given as human symbols even where the study used another organism, and not in the table's order.

Genes (10): IL1B, FN1, CXCL8, MYC, IRF7, IL6, STAT1, ICAM1, VEGFA, TNF
Column: main.pdf-2-Hub_gene

Genes (401): FOSL1, SPRR1A, S100A12, SBNO2, KIRREL1, MSN, S100P, TRIML2, DTX3L, NAMPT, MUC21, IRAK2, PARP9, SAT1, UPP1, PSMB8, RAB11FIP1, SRSF9, ARHGEF2, GOT2, PPP1R15A, NFKBIZ, NAA10, UCK2, COL8A1, PLAUR, HMGCS1, MRGPRX3, AREG, UFD1, C1QTNF1, CXCL8, SLC6A14, EPHA2, PRELID1, IL1B, PWP2, PA2G4, NFYB, LAMC2, PDIA5, SQOR, PML, RHOF, PLSCR1, CTPS1, PLEK2, BHLHE40, TGFA, HSP90B1, ATF4, SAMD9L, OAS2, ICAM1, E2F4, OTUB2, PARP14, ENTPD3, SOCS3, CSNK1E, IGFBP3, WWC1, HAS3, CXCL16, CYP27B1, TUBB4B, OSBP2, CXCL2, XDH, LTBP2, NDRG2, RIGI, CEBPZ, SOD2, IFITM1, TAP1, SDC4, RHOV, MICAL2, MMD, CDCP1, IFI6, SMAD3, IL32, EHF, TUBB2A, ALAS1, IL1RN, FDPS, CTSC, B4GALT2, ATP1B1, ZNFX1, GABRP, SP110, IFT81, ZSWIM4, B2M, TUFM, FNDC3B, IRAK3, CD82, TLCD3A, KTN1, SP100, SEMA7A, PARP10, BTG1, FST, CXCL3, PTPRE, ETS1, PLAT, ITGA5, TNFAIP3, CCT5, ESF1, PPP2R1A, ADAR, CXCL1, SLC43A3, MAST4, S100A9, FUT2, C1R, S100A7, PLAU, CCT7, AFAP1, ZBED2, BIRC3, TNFAIP1, TNFSF14, PNPT1, ADAM8, GJB3, CMPK2, DUSP4, TUBA1B, KRT6B, MICA, IRF9, TINF2, NFKB1, ERRFI1, SEMA4B, LGALS9, ASS1, TICAM1, PLK3, NEDD9, TNC, HEPHL1, IFIH1, IL6, ALDH1A3, TAGLN2, HIF1A, NLRP1, TRIM14, STARD5, FAM50A, TUBB3, NFKBIA, NFKB2, RHCG, APOL1, SLC11A2, IFIT2, SEMA6A, MLLT11, DDX23, PLA2G4A, MYO1C, BID, IER3, RRP1, LIF, OGDH, EPSTI1, IFITM3, TGM2, SUSD6, SAMHD1, STAP2, FGG, GLRX, DKK1, OSMR, MYO1B, CHST2, MARCKSL1, MFSD2A, TRIM25, CXCL6, STAT5A, ELOVL1, DDR1, FGA, TNFRSF10B, HYOU1, PTGS2, UQCRB, SH3PXD2B, ELOA, RELB, PKM, SGPP2, KCTD11, LETM1, NFKBIE, SAMD4A, TRAF3, TUBA1C, PNP, S100A8, BMP2, PTPN12, MAP3K8, MOGS, AFAP1L1, BTG3, BLTP2, ZC3H12A, MAP2K1, DDX60, HMGB3, MAFF, NCF2, SLC7A1, TNFRSF10A, FLII, GJB4, STK25, N4BP1, OASL, GBP1, IFI44, DUSP1, IFI16, GJB2, PSMB9, IFI27, CSRP1, NCOA7, ANXA1, SLPI, WNT7A, RHOC, AMPD3, EFNA1, SPRY4, SH3RF2, COPG1, FXYD5, VARS1, TFPI2, TDRD7, MX1, EIF2AK2, ANXA6, ANGPTL4, ZC3H12C, MMP1, IFIT1, ANXA3, NSFL1C, NOP2, ARF4, IFIT5, MMP13, IKBKE, CDH1, FGB, SHMT2, OAS3, AKAP12, MYC, F3, C3, HSD11B1, NEURL1B, BCL2A1, SIPA1L1, SQLE, ADAM28, IRF7, HERC6, SMARCA1, B4GALT1, STAT1, P2RY6, OAS1, PSIP1, PRELID2, MYO10, HDAC7, CXCL5, CSGALNACT1, PDK4, MTSS1, ISG15, LDLR, C1S, TNFAIP2, SAMD9, APOL6, TUBB, PXDN, IL7R, BCL3, CCL20, LGALS3BP, TPCN1, SNAP25, USP18, NUCB2, CDA, IFIT3, USP54, ZNF319, PDGFB, GCN1, POU2F2, SH3KBP1, NRCAM, TNF, PTAFR, SLC25A37, PSMC3, CDC25B, PEDS1, CORO1A, KYNU, COL12A1, HBEGF, RANGAP1, ADAM19, NECAP2, C1orf74, HDGF, GBP3, ISG20L2, HK2, TUBG1, PRDM1, ANXA8L1, PPIF, TYMP, TOR1B, IDI1, LAMB3, MMP10, PARP12, FILIP1, STAT2, COXFA4L3, PDPN, HYI, EDN1, LSS, HERC5, SLFN5, CFH, TUBA1A, IFNGR1, INHBA, TRIB2, TGM1, STK10, PCSK9, TNIP1, HIVEP2, SRM, TM4SF20, TTC9, ITGB3, PAF1, USB1, GTPBP2, BIK, KRT75, PSTPIP2, EHD1, VEGFA, SERPINB1, LYN, BPGM, HMOX2, FLNB, RND1, FN1, SLC25A28, FAM167A, DRAM1, CFB, CORO2A, MAOA, TRIM16, ACLY, POLR3E
Column: mmc6.xlsx-miRNA-UP_regulated_DEGs_net-Unnamed_1
Caption: Multimedia component 6

Genes (171): FGF1, EXTL2, NT5DC2, COL1A1, PALMD, FLCN, PHTF2, TMT1A, SORL1, CTDSPL, PPP4R3B, PER3, DSC2, AHNAK2, DUSP10, ALDH3A1, CD109, STRBP, CCN2, ERF, RNF128, GNS, KCNMA1, NANOS1, NRP1, HEG1, ZNF704, DSC3, SLC26A2, PDCD4, VSNL1, MAF, DTD2, CLCA2, FAM110C, WDR81, EPHA4, NFIL3, GBP6, THBD, WDHD1, GULP1, NR2F2, TFCP2L1, DST, TBC1D8, SCP2, UST, TIMP3, EXPH5, NT5DC3, RAB15, RPL17, C1orf21, SPARC, PIK3R3, CENPF, CBR1, PLEKHA5, CTSH, ENDOD1, NUPR1, SMAD5, OLFML2A, CENPA, SLC15A2, NIBAN1, CETN3, FAT2, ACSL1, SFRP1, CYRIA, CREG2, FAT4, CREG1, RAP1GAP, RPL9, CYP4F3, LPCAT3, ELOVL4, CD86, NMRK1, NEMP1, ABLIM1, MYLK, IL6R, ANK3, PPARGC1A, MEF2A, KLHDC8B, BLNK, APOBEC3C, MN1, FNIP1, ADD3, SLF2, PCDH7, SLC35D1, PTPRZ1, GCLC, WLS, TCF4, PRCP, PGRMC2, PPDPF, BACE1, PCYOX1, SPTLC3, TMEM50B, CCNA2, RBM20, TCN1, DEK, CCND2, CHURC1, NID1, PBX1, CPA4, PRODH, PRKACB, CEP55, CPT1A, GPNMB, FYB1, LCA5, ZNF395, VAV3, EEIG1, LY6D, PRSS23, HSD17B3, TSC22D3, MTUS1, MAP3K14, PDK4, TOP2A, KLHL21, SQSTM1, TNKS2, SYNE1, SLC7A8, AQP3, CKAP2, PROS1, ZNF507, SEMA3E, FGFR2, TP53INP1, SLK, NR1D2, CCDC14, CYBRD1, SULF2, FOXO1, GPSM2, KRT4, SOX6, IRF2BPL, NPTX1, DSG3, TGFB3, RAB30, FKBP5, LGALS8, NEU1, LRATD1, VWA8, PUM2, ANKH, NPNT, LXN
Column: mmc6.xlsx-miRNA-down_regulated_DEGs_netwo-Unnamed_1
Caption: Multimedia component 6

Genes (359): NOS3, FBXO7, ULK3, BAIAP2, MCL1, UVRAG, CHRND, PKM, SMAD2, STK11, PLK2, TRIM17, AURKA, TFEB, GABARAPL1, TBC1D5, HSPA8, DAPK1, TSG101, CATSPER4, PIK3C3, TCHP, ATG9A, EXOC2, UBQLN1, TP73, APP, SH3GLB1, PINK1, RELA, DRAM2, USP33, PIP4K2B, SHC1, CHMP6, ABL1, PIK3CA, FN1, TBC1D14, CISD2, BIRC5, DAP, TBC1D9, NEU3, HMGB1, ATG4B, NRBF2, SMYD3, KDM4A, EIF4G2, HDAC6, GNAI3, C9orf72, IKBKB, MMP10, RPS6KB1, TNFSF10, GPR37, CDKN2A, SNF8, PRKCD, SIRT6, SDHB, VPS37C, ACKR5, ERN1, ATG2B, TRIM22, DICER1, XPO1, RNF152, IL6, PAFAH1B2, NAF1, PLD1, CDKN1B, PSAP, EPM2A, GABBR2, MEGF10, LARP1, NLRP4, CHMP2A, BNIP3L, FOXO1, DNM1L, CHMP3, TBK1, SVIP, BBC3, NACC1, VPS37D, NUPR1, GJA4, ATG4C, VPS39, TBC1D16, ATG9B, MFN1, BIRC6, FAS, CTSL, PRKN, TRIM65, GPR18, FUNDC1, PDK4, BOK, FBXL2, BIRC2, SORCS2, MAP2K1, NCR3, SMAD4, SIK2, MAP2K2, QSOX1, MVB12A, OPTN, VPS13A, BST2, HIF1A, KRT18, TBC1D17, CHMP4A, CYB5A, BCL2L11, ACBD5, PIK3CB, CALCOCO2, PLEKHF1, GOPC, ATG10, ITGB4, S100A9, BAD, S1PR3, HRAS, SNRPE, SGSM2, TBC1D4, WDR45, DAP3, AKT3, SH3BP4, WDR24, OCRL, GAB1, GSK3B, CDKN2D, CAPNS1, DNAJA3, ATG7, SERPINA1, VPS25, USP19, ABL2, AKT2, BCL2L1, PRKAA1, MTOR, SESN2, PIP4K2C, SUPT5H, NDRG1, EIF4G1, MYL3, PRKD1, VPS36, IFNG, PLG, KIF25, SUPT20H, IKBKG, TBC1D10C, SCOC, MITF, SIRT1, TBC1D10B, UBASH3B, DAPK3, NFE2L2, HSF1, ATG2A, HGS, LETM1, MAPT, STAM2, CHMP4B, VPS51, HIVEP2, ATG5, NPC1, RAB1A, BAX, APOL1, PTPN22, CLTC, CHUK, SPHK1, AKT1, BNIP3, BECN1, WDR6, ATM, CHMP4C, ITPR1, LEP, FIS1, DAPK2, KIF5C, VCP, ATG14, MAPK14, CIP2A, ULK2, LEPR, NBR1, RPTOR, PTEN, TNF, PDK2, PCGF1, LAMP2, CAT, HTR2B, RASIP1, PRKAA2, GRID2, TP53, STK38, TRIM13, S100A8, CTNNB1, VPS28, PIK3R2, TUFM, MDM2, SOD1, EP300, PGAM5, WAC, TPCN2, EPHB2, C19orf12, EEF2, TBC1D10A, BCL2, DRAM1, MAPK8, DCN, GAA, E2F1, CCND1, NRBP2, MET, STIM1, USP10, VTI1A, TBC1D9B, TSC2, RUBCN, PLD2, THBS2, PDK1, KAT8, KRAS, COX5A, HSPG2, AMFR, EGFR, RGS19, STAM, PTGER2, CHEK1, SNCA, NOS1, GHRL, TP63, SMPD1, ABHD5, VPS37A, CHMP2B, RNASEL, MID2, HTT, USP30, TNFRSF10B, MEFV, SIRT2, PPFIA4, CAPN1, LZTS1, TMEM74, LRRK2, TRIM21, EEF2K, IL24, MAP1LC3B, TAB2, XBP1, TRIM5, FBXL20, CAMP, YWHAQ, TP53INP1, MCOLN3, SQSTM1, MTMR3, ULK1, CXCL12, TAB3, TFE3, USP13, EIF4EBP1, LAPTM4B, SOD2, FADD, LACRT, SNAI1, MAP1S, TMEM59, MCOLN1, ANXA7, TACR2, HSP90AA1, PIP4K2A, EIF2AK2, RAB11A, ENG, ICMT, TRIM8, EIF2AK3, PRKDC, IRGM, APOL6, MTDH, TECPR1, VPS37B, MAP1LC3A, RAC3, GABARAPL2, CISD1, TPCN1, RRAGA, TGFB1, KDR, FLCN, NOD2, TBC1D7, ARF6, CXCR3, GOLGA2, LAMP3, GNRH2, DEPTOR, NOS2, COPZ1, ATG16L1
Column: mmc4.xlsx-Sheet2-Table_S4_List_of_autophagy_gene_in_human_retrived_from_HAMdb_a_database_of_human_autophagy
Caption: Multimedia component 4

Genes (358): PDK4, CHMP6, NOS2, TNF, TBK1, RRAGA, TSG101, MVB12A, VPS36, PTEN, SERPINA1, GHRL, PIK3R2, SORCS2, LEPR, USP13, NPC1, MTDH, NAF1, BAX, GSK3B, IRGM, ABL1, EEF2, PPFIA4, BAIAP2, DAPK2, C9orf72, KDR, APOL6, QSOX1, AKT2, CYB5A, KRT18, TACR2, SOD2, AKT3, UBASH3B, SPHK1, RUBCN, VPS39, ATG2B, EIF4EBP1, PLD1, ABL2, GNAI3, GABBR2, PRKAA2, NBR1, CISD2, SMYD3, MAP1S, NFE2L2, OPTN, CHMP3, S100A8, HTT, CHMP2B, TP53, PKM, TNFRSF10B, KRAS, SDHB, ULK3, YWHAQ, CAT, STAM2, APOL1, MTMR3, CHMP4B, VPS25, SNF8, DRAM1, EEF2K, MAP2K1, VPS37B, ATG14, EIF2AK3, FADD, MAP1LC3B, PRKD1, PIP4K2B, PIK3C3, IKBKG, ATG10, TBC1D16, GOLGA2, LRRK2, S1PR3, TRIM8, ATG4C, DRAM2, CATSPER4, SESN2, TBC1D9B, CHUK, USP30, PSAP, PIK3CA, RNASEL, FN1, TRIM13, S100A9, TP73, DCN, ATG5, RPTOR, PTPN22, SNRPE, PLEKHF1, VPS37D, BCL2L1, PIP4K2C, AURKA, BST2, DAPK1, STIM1, PIP4K2A, VCP, GPR37, KAT8, DNAJA3, ATG7, HTR2B, NCR3, MAPT, CHRND, LACRT, ACKR5, PTGER2, COX5A, DICER1, EIF4G1, ARF6, TBC1D10B, ULK2, CAMP, SQSTM1, TBC1D7, RPS6KB1, MEGF10, IL6, WDR24, MAP1LC3A, LAMP3, MCOLN1, LEP, CAPNS1, MYL3, TRIM21, LZTS1, WAC, SHC1, HDAC6, SMAD2, HMGB1, GPR18, TCHP, RAB1A, IKBKB, VPS37A, GAA, ATM, CISD1, NRBP2, PDK2, PLG, NEU3, IL24, GOPC, HGS, HSP90AA1, EPM2A, FBXO7, LARP1, BIRC2, SIRT2, BNIP3, CTNNB1, ATG16L1, E2F1, XPO1, SNCA, USP33, TFE3, VPS51, XBP1, DNM1L, SIRT6, MID2, PAFAH1B2, COPZ1, CIP2A, PGAM5, TAB2, BOK, TMEM59, PIK3CB, TSC2, CXCL12, SNAI1, USP19, BBC3, LAPTM4B, TP63, MAP2K2, SUPT5H, DAP, SIRT1, GJA4, HSF1, ACBD5, C19orf12, GAB1, MAPK14, DAP3, CHEK1, FBXL20, CDKN2D, NACC1, FIS1, ATG2A, FAS, CLTC, PLK2, ITPR1, BAD, PCGF1, UBQLN1, VPS37C, MMP10, BNIP3L, TBC1D4, TBC1D10A, BIRC6, GABARAPL2, BCL2L11, HRAS, CTSL, PDK1, TBC1D5, FUNDC1, MET, EIF4G2, CHMP2A, AKT1, EXOC2, GNRH2, MAPK8, BECN1, MITF, TFEB, PRKCD, PRKDC, TRIM22, TBC1D17, TECPR1, RNF152, CAPN1, USP10, ERN1, WDR6, SOD1, LETM1, HIVEP2, TAB3, RGS19, TRIM65, ICMT, SH3GLB1, HSPA8, CXCR3, LAMP2, TMEM74, BCL2, ATG4B, SVIP, RELA, MEFV, STK38, EGFR, KIF5C, PRKN, SMPD1, VPS13A, GABARAPL1, PLD2, SH3BP4, RAB11A, ITGB4, CDKN2A, NOD2, MDM2, SUPT20H, VPS28, SMAD4, UVRAG, SIK2, SGSM2, MFN1, BIRC5, TNFSF10, EP300, NOS1, TBC1D10C, CDKN1B, TPCN2, WDR45, TRIM5, KDM4A, VTI1A, STK11, HIF1A, TP53INP1, DAPK3, CCND1, AMFR, ANXA7, NOS3, APP, NDRG1, TBC1D9, RASIP1, EIF2AK2, TBC1D14, PRKAA1, IFNG, THBS2, MCOLN3, TGFB1, SCOC, EPHB2, HSPG2, TUFM, ENG, RAC3, CHMP4A, NLRP4, NRBF2, MTOR, DEPTOR, CALCOCO2, FBXL2, KIF25, CHMP4C, OCRL, TRIM17, FLCN, TPCN1, MCL1, FOXO1, GRID2, NUPR1, PINK1, ATG9B, ULK1, ATG9A, STAM
Column: mmc4.xlsx-Sheet3-ABHD5
Caption: Multimedia component 4

Paper: PMC8197616
